Gene lists read by software from the paper's tables and supplementary files (Rummagene). Names were converted to human gene symbols, whatever the organism studied; row order is not kept.

Genes (10): ATP5PF, F10, F11, F12, F2, F3, F5, F7, F8, F9
Column: main.nxml--Function; main.nxml--F
Caption: **Table 3**  Standard Deviation of SP-MO versus comparative algorithmsF1F2F3F4F5F6F7F8F9F10F11F12F13F14F15

Paper: PMC7895693
